Source: Rummagene, which extracts columns of genes from supplementary tables. Genes are given as human symbols even where the study used another organism, and not in the table's order.

Genes (30): AR, PKHD1L1, ANXA3, RTTN, NRP1, KLHL18, SPOCK1, EWSR1, PTGIR, GALNT10, MYBPC1, EPYC, MAN2B2, CPXM1, TG, OSGIN2, CHEK2, SLC35A4, UBN1, SCN10A, GSR, RET, POT1, ECE2, ACSS3, TIAM1, ODR4, ZBTB41, KCNT1, CLEC18B
Column: biomolecules-09-00605.nxml--Gene
Caption: Furthermore, 25 variants located downstream and in 3′ UTRs were shortlisted (**Table 3**)  Top downstream and 3′ UTR variants prioritized according to the FCVPPv2. Variant annotation, chromosomal position, and regulatory consequences according to TargetScan, CADD and SNPnexus are listed. Information on miRNA target sites from TargetScan and chromatin states from CADD are also included. A cumulative non-coding score is shown as a percentage of positive scores from all scores listed in the footnote. Cut-offs for these scores are also indicated in the footnoteGeneScoreDESI2DPYSL3MECP2RYKSGTBSLC25A12ACVR1BNCAM2NOP2NUPL1PNPLA8STK32ASVEP1TFCP2MRPL51ZNF45NLKADAMTS1GRIA2IGSF9MPP6ZNF532KLF7SATB2ZNF608

Genes (14): DRC3, DAPL1, DNAI1, PCM1, ZKSCAN1, STAP1, SIRAL1, PHTF1, AZIN1, DNAAF9, PNPLA2, GNB2, P4HB, RPS3A
Column: biomolecules-09-00605.nxml--FANTOM5_SEA

Genes (24): MRPL51, ACVR1B, KLF7, NCAM2, SLC25A12, DPYSL3, SVEP1, NLK, NOP2, MECP2, STK32A, GRIA2, ZNF608, IGSF9, ZNF45, SATB2, NUP58, PNPLA8, RYK, ADAMTS1, TFCP2, DESI2, SGTB, ZNF532
Column: biomolecules-09-00605.nxml--TargetScan

Paper: PMC6843654
